Paper: PMC3407137
Source: Rummagene, which extracts columns of genes from supplementary tables. Genes are given as human symbols even where the study used another organism, and not in the table's order.

Column: pone.0040747.pdf-0-Gene
Genes (5): LYL1 MSX2 NKX3-1 SIX6 TBP

Column: pone.0040747.s005.doc-0-Symbol
Caption: **Table S1**  Potential NKX3-1 regulator- and target-genes. (DOC)  Click here for additional data file
Genes (140): AADAT AASS ALDH1A2 ANKRD44 ANKS6 ANXA1 AP3M2 APBB2 ARHGAP44 ARHGEF10 ARHGEF26 ARMCX4 BLK BLVRB BMERB1 BMPR1A BNIP3 C14orf132 CADM1 CBS CCDC191 CD2 CD24 CDK14 CLIP3 COTL1 CRAT CTBP2 CTSV CTTNBP2NL DCBLD1 DDR1 DDX25 DOCK9 DTD1 DYNC2H1 DYNLT3 ELOVL7 EXPH5 FAM184A FBXL2 FBXO15 FRMD6 GALC GALNT11 GATM GLCCI1 GPT2 GSDME HPDL HTATIP2 IFT172 IFT57 IGF2BP1 IL15 INO80D KBTBD11 KCNK1 KCTD1 KIF16B KLHL13 LAPTM4B LARP6 MARK1 MDH1B MDK MID1 MMP16 MOCS1 MPPED2 MTUS1 MYO18B MYO6 NCS1 NDN NEO1 NKX2-1 NKX3-1 NOVA1 ONECUT2 OSR2 PCDH9 PEG10 PEX11A PFKFB2 PLAAT1 PNMA2 POPDC1 POU4F1 PPP1R3B PRSS16 PSAT1 PSD3 PSTPIP2 PTPRS RADX RGMB RHOBTB1 RHOU RIPK4 RNF157 ROBO1 RPL22L1 RPL31 RPP25 RPS21 RUNX3 SAMD12 SCD SCML1 SCN3A SEL1L3 SHTN1 SIX6 SLC25A27 SLC25A4 SOWAHC SPART SPRED1 STC2 SWI5 SYCP2 TAL1 TFCP2 TLCD5 TMEM98 TMTC2 TUSC3 TWIST1 UBASH3B UNC13B USP53 WASF3 WDFY3 WDR35 ZDBF2 ZFAND1 ZNF354C ZNF600 ZNF879
